Paper: PMC8407676
Source: Rummagene, which extracts columns of genes from supplementary tables. Genes are given as human symbols even where the study used another organism, and not in the table's order.

Column: cmar-13-6743.nxml--Gene_Symbol
Caption: yielded 155 significant genes, across all pathways and timepoints. Of the 155 genes, 16 (**Table 2**)  Genes AnalyzedSOS1RRASPIK3CBMIR16-2CHORDC1RTN4FAM96ANFKB1, NFKBIACASP8CASP9NOS3SYNE1ANGPT1VEGFJUNIGF2
Genes (14): ANGPT1, CASP8, CASP9, CHORDC1, CIAO2A, IGF2, JUN, NOS3, PIK3CB, RRAS, RTN4, SOS1, SYNE1, VEGFA
